Paper: PMC10992998
Gene lists read by software from the paper's tables and supplementary files (Rummagene). Names were converted to human gene symbols, whatever the organism studied; row order is not kept.

Column: LSA-2023-02452.nxml-Table_1-Short
Genes (87): MICOS13, RNASE10, PPP1R2, PPM1B, DNASE1L2, ATP5F1A, MMP7, KDSR, CANX, BPIFA3, KLHL10, DNAH2, NDUFAF3, CYC1, SLC25A35, BID, AKAP4, PSMB2, MYL6, ME1, NDC1, LTA4H, COASY, KRT5, MYH14, SSBP1, LY6G5C, PTGDS, KRT2, MYH9, BAG1, LRRC1, LTF, SLC22A16, SEPTIN8, ITM2B, APMAP, PGM5, ADRM1, CPT2, SPOCK1, RDH14, NPC2, TSLIG1, GGCT, HTRA1, HINT2, CMPK1, SURF1, SDHB, LARS2, GPX3, TUBB6, PITPNA, PPIF, TUBB, PSMB6, MYCBPAP, APOOL, EPPIN, CPM, RPLP0, DNAJB4, NPEPPS, RNASE13, UCHL5, GSTT2, MTARC2, HNRNPK, LIPE, PITRM1, AIFM1, CRISP3, RAB5C, OXCT1, PSMC1, AKAP3, PREP, SERPINE2, SPAG11B, PIGK, DPP3, RAD23B, FAHD1, HSPA1L, NUP35, TUBA8
